Gene lists read by software from the paper's tables and supplementary files (Rummagene). Names were converted to human gene symbols, whatever the organism studied; row order is not kept.

Genes (1193): AATF ABL1 ADNP AEBP2 AFF1 AFF2 AFF3 AFF4 AHCTF1 AHR AIP AIRE ALX4 ANKRD1 APC APEX1 ARID1A ARID1B ARID2 ARID3A ARID3B ARID4B ARID5B ARNT ARNT2 ARX ASCL1 ASCL2 ASH1L ASXL1 ATF3 ATF4 ATF5 ATF6 ATF7 ATF7IP ATM ATMIN ATOH1 ATOH8 ATRX BACH1 BACH2 BARD1 BARHL1 BARHL2 BATF BAZ2A BAZ2B BCL11A BCL3 BCL6 BCL6B BCLAF1 BCOR BDP1 BHLHA15 BHLHE22 BHLHE40 BHLHE41 BIN1 BLZF1 BMAL2 BMI1 BNC1 BNC2 BPTF BRCA1 BRD7 BRF1 BRF2 BRIP1 BRPF1 BTF3 BTG2 CAMTA1 CAPN15 CARHSP1 CARM1 CBFB CBX2 CBX3 CBX4 CBX7 CBX8 CCDC169-SOHLH2 CCDC88A CCNT2 CDC5L CDCA7L CDK2 CDK7 CDK8 CDK9 CDX1 CDX2 CDX4 CEBPD CEBPE CEBPG CEBPZ CENPA CENPB CHD1 CHD4 CHD7 CIC CIITA CITED2 CLOCK CNOT3 CNOT7 CNOT8 COP1 COPS5 CRABP2 CREB3L1 CREB3L2 CREB3L4 CREB5 CREBBP CRTC1 CSDC2 CSRNP1 CSRNP2 CSRNP3 CTBP2 CTCF CTF1 CTNNB1 CUX1 CUX2 DACH1 DACH2 DAXX DDB1 DDIT3 DDX5 DENND4A DLX1 DLX2 DLX4 DLX5 DLX6 DMBX1 DMRT1 DMRTA1 DMRTA2 DMRTB1 DMTF1 DNAJC2 DNMT3A DNMT3L DR1 E2F3 E2F6 E2F7 E2F8 E4F1 EAPP EBF1 EBF2 EBF3 EBF4 ECD EED EGF EGLN2 EGR1 EGR2 EGR3 EGR4 EHF EHMT2 EIF2AK2 ELF2 ELF3 ELF4 ELK1 ELK3 ELL ELL2 EMX1 EMX2 EN1 EN2 ENO1 EOMES EP300 EPAS1 ERCC2 ERF ERG ESR1 ESRRA ESRRG ESX1 ETS1 ETS2 ETV1 ETV2 ETV3 ETV4 ETV5 ETV6 ETV7 EVX1 EVX2 EZH1 EZH2 FANCD2 FERD3L FEZF1 FEZF2 FHL2 FIGLA FLI1 FOS FOSB FOSL2 FOXA1 FOXA2 FOXB1 FOXB2 FOXC1 FOXD1 FOXD2 FOXD3 FOXD4 FOXD4L4 FOXF1 FOXF2 FOXG1 FOXI2 FOXJ1 FOXJ2 FOXJ3 FOXK2 FOXL1 FOXL2 FOXM1 FOXN3 FOXO1 FOXO3 FOXP1 FOXP2 FOXR1 FOXR2 FUBP1 FUBP3 FUS GABPB1 GATA2 GATA3 GATA5 GATA6 GBX2 GC GCFC2 GCM1 GCM2 GFI1 GLI1 GLI2 GLI3 GLI4 GLIS1 GLIS2 GLIS3 GMEB1 GMEB2 GPBP1 GPBP1L1 GRHL1 GRHL2 GRHL3 GSC GSX1 GSX2 GTF2A1 GTF2I GTF2IRD1 GTF2IRD2 GTF3A GZF1 HAND1 HAND2 HBP1 HDAC1 HDAC11 HDAC2 HDAC4 HDAC6 HDAC7 HDAC9 HDX HES1 HES2 HES3 HES6 HES7 HESX1 HEXIM1 HEY1 HEY2 HHEX HINFP HIPK2 HIRA HIVEP1 HIVEP2 HIVEP3 HLF HLTF HLX HMBOX1 HMG20A HMGA2 HMGB1 HMGB3 HMGN1 HMGN3 HMGXB4 HMX3 HNF1B HNF4G HNRNPD HNRNPL HNRNPR HOMEZ HOPX HOXA1 HOXA10 HOXA11 HOXA13 HOXA2 HOXA3 HOXA4 HOXA5 HOXA7 HOXA9 HOXB1 HOXB13 HOXB2 HOXB3 HOXB4 HOXB5 HOXB8 HOXB9 HOXC10 HOXC11 HOXC13 HOXC4 HOXC5 HOXC6 HOXC8 HOXD1 HOXD12 HOXD13 HOXD8 HOXD9 HSF1 HSF2 HSF5 HTATIP2 ICE2 ID1 ID2 ID3 ID4 IFI16 IK IKZF1 IKZF2 IKZF3 IKZF5 ILF2 ILF3 ING1 ING4 INSM1 IRF1 IRF6 IRF7 IRF8 IRF9 IRX1 IRX2 IRX3 IRX4 IRX5 IRX6 ISL1 ISL2 ISX JARID2 JAZF1 JDP2 JUN JUNB KAT2B KAT6A KAT8 KDM4A KDM4C KDM5B KIAA1549 KLF10 KLF12 KLF13 KLF14 KLF15 KLF16 KLF17 KLF2 KLF3 KLF5 KLF6 KLF7 KLF9 KMT2B KMT2C L3MBTL4 LBX1 LCOR LCORL LDB1 LEF1 LHX1 LHX2 LHX3 LHX4 LHX5 LHX6 LHX8 LIN28A LIN9 LITAF LMNB1 LMO2 LMO3 LMO4 LMX1A LMX1B LRRFIP1 LTF LYAR LYL1 MAF MAFA MAFB MAFF MAFG MAML1 MAX MBD1 MBD2 MBD3 MCM2 MDM2 MDM4 MECOM MECP2 MED1 MED12 MED23 MEF2A MEF2B MEF2D MEIS1 MEIS2 MEOX1 MEOX2 MESP1 MESP2 MIER3 MIS18BP1 MITF MKX MLLT10 MLLT3 MLX MLXIP MNT MNX1 MRE11 MRTFA MSC MSGN1 MSX1 MSX2 MTA2 MXD1 MXD3 MXI1 MYB MYBBP1A MYBL1 MYBL2 MYC MYCL MYCN MYEF2 MYF5 MYF6 MYNN MYRFL MYT1 MYT1L MZF1 NAB1 NANOG NCOA1 NCOA2 NCOA3 NCOA4 NCOR1 NCOR2 NEUROD1 NEUROD4 NEUROD6 NEUROG1 NEUROG2 NEUROG3 NF1 NFAT5 NFATC1 NFATC2 NFATC3 NFATC4 NFE2 NFE2L2 NFE2L3 NFIA NFIB NFIL3 NFIX NFKBIA NFKBIB NFKBIZ NFRKB NFYA NFYB NFYC NHLH1 NKX1-2 NKX2-1 NKX2-2 NKX2-3 NKX2-4 NKX3-1 NKX6-1 NKX6-2 NONO NOTCH1 NOTCH3 NPAS3 NPAT NPM1 NR0B1 NR0B2 NR1H2 NR1H3 NR1I3 NR2C2 NR2E1 NR2F1 NR2F2 NR2F6 NR3C1 NR3C2 NR4A1 NR4A2 NR4A3 NR5A2 NR6A1 NRF1 NRIP1 NRL NSD2 OGT OLIG2 OLIG3 ONECUT1 ONECUT2 ORC1 OSR1 OSR2 OTP OTX1 OTX2 OVOL1 OVOL2 PARP1 PARP12 PATZ1 PAX2 PAX3 PAX5 PAX6 PAX7 PAX8 PAX9 PAXBP1 PBX1 PBX3 PCGF6 PDX1 PEG3 PER1 PER2 PHB1 PHF10 PHF20 PHF8 PHOX2A PHOX2B PIAS2 PIAS3 PIAS4 PIR PITX1 PITX2 PITX3 PKNOX1 PLAGL1 PLEK PLSCR1 PMS1 POLR1A POLR3A POLR3G POU2F1 POU2F3 POU3F1 POU3F2 POU3F3 POU3F4 POU4F2 POU5F1 PPARA PPARD PPARG PPARGC1A PRAME PRDM1 PRDM10 PRDM11 PRDM12 PRDM13 PRDM14 PRDM15 PRDM16 PRDM2 PRDM5 PRDM8 PRDM9 PRKDC PROX1 PRRX1 PRRX2 PTF1A PTMA PTTG1 PURA PURB RAD21 RARA RARB RARG RAX RB1CC1 RBAK RBBP5 RBBP7 RBL2 RBMX RBPJ RCOR1 RCOR2 RCOR3 REL RERE REST RFX1 RFX2 RFX3 RFX4 RFX5 RFX6 RFXANK RFXAP RHOXF1 RNF14 RNF2 RORA RORB RREB1 RUNX1 RUNX1T1 RUNX2 RUNX3 RXRA RXRG RYBP SALL1 SALL2 SALL3 SALL4 SAMD11 SAP30 SATB1 SATB2 SCD5 SCRT1 SERTAD1 SETBP1 SETDB2 SFMBT1 SFPQ SHOX2 SIM1 SIM2 SIRT2 SIX1 SIX2 SIX3 SIX4 SIX5 SKI SKIL SLC2A4RG SMAD1 SMAD2 SMAD3 SMAD4 SMAD5 SMAD6 SMAD7 SMARCA1 SMARCAL1 SMARCC1 SMARCE1 SMURF2 SNAI1 SNAI2 SNAI3 SNAPC1 SNAPC5 SND1 SOHLH1 SON SOX11 SOX13 SOX14 SOX17 SOX2 SOX21 SOX5 SOX6 SOX7 SOX8 SOX9 SP1 SP110 SP140 SP2 SP3 SP4 SP5 SP8 SP9 SPDEF SPEN SPI1 SPIC SRC SREBF1 SREBF2 SRSF1 SSB SSRP1 ST18 STAG1 STAT1 STAT3 STAT4 STAT5A STAT6 SUB1 SUMO1 SUMO2 SUPT3H TAF4 TAF5 TAF7 TAL1 TAL2 TAX1BP1 TBC1D22A TBL1X TBL1XR1 TBP TBX15 TBX18 TBX2 TBX20 TBX22 TBX3 TBX4 TBX5 TBX6 TBXT TCF12 TCF15 TCF21 TCF25 TCF3 TCF4 TCF7 TCF7L1 TCF7L2 TCFL5 TEAD1 TEAD2 TEAD3 TEAD4 TEF TERF1 TERF2 TET2 TFAM TFAP2A TFAP2B TFAP2C TFAP2D TFAP2E TFAP4 TFB1M TFCP2L1 TFDP1 TFDP2 TFDP3 TFE3 TFEB TFPT TGIF1 TGIF2 THAP2 THAP6 THAP7 THAP9 THRA THRB THYN1 TIAL1 TLE3 TLE5 TLX1 TLX3 TMF1 TNFAIP3 TOB1 TOP2B TOX TOX2 TOX3 TOX4 TP53 TP53BP1 TP63 TP73 TRAF6 TRERF1 TRIB3 TRIM16 TRIM22 TRIM24 TRIM25 TRIM28 TRIP6 TRPS1 TRRAP TSC22D1 TSC22D2 TSHZ1 TSHZ2 TSHZ3 TTF1 TTF2 TUB TULP3 TULP4 UBP1 UBTF UPF2 URI1 USF1 UTF1 VAX2 VDR VEZF1 VHL WDHD1 WRNIP1 WT1 WWP1 WWTR1 XBP1 XPA XPC XRCC4 XRCC5 XRN2 YBX1 YEATS4 ZBED2 ZBED3 ZBED5 ZBED6 ZBTB1 ZBTB10 ZBTB12 ZBTB14 ZBTB18 ZBTB2 ZBTB20 ZBTB21 ZBTB22 ZBTB24 ZBTB32 ZBTB33 ZBTB34 ZBTB35 ZBTB37 ZBTB38 ZBTB40 ZBTB41 ZBTB43 ZBTB44 ZBTB45 ZBTB46 ZBTB5 ZBTB7B ZBTB7C ZBTB8A ZC3H8 ZEB1 ZEB2 ZFAT ZFHX2 ZFHX3 ZFHX4 ZFP1 ZFP2 ZFP30 ZFP36 ZFP36L1 ZFP36L2 ZFP37 ZFP41 ZFP42 ZFP57 ZFP64 ZFP82 ZFP90 ZFP91 ZFPM1 ZFPM2 ZFX ZHX1 ZHX2 ZHX3 ZIC1 ZIC2 ZIC3 ZIC4 ZIC5 ZIK1 ZIM2 ZKSCAN1 ZKSCAN2 ZMIZ1 ZMYND11 ZNF101 ZNF107 ZNF121 ZNF124 ZNF134 ZNF14 ZNF140 ZNF142 ZNF143 ZNF146 ZNF148 ZNF174 ZNF175 ZNF180 ZNF181 ZNF182 ZNF184 ZNF19 ZNF195 ZNF205 ZNF207 ZNF211 ZNF213 ZNF217 ZNF219 ZNF22 ZNF222 ZNF224 ZNF225 ZNF227 ZNF23 ZNF232 ZNF235 ZNF239 ZNF24 ZNF248 ZNF250 ZNF253 ZNF254 ZNF26 ZNF260 ZNF263 ZNF264 ZNF273 ZNF274 ZNF276 ZNF277 ZNF280B ZNF280C ZNF280D ZNF281 ZNF286A ZNF292 ZNF296 ZNF3 ZNF300 ZNF302 ZNF317 ZNF32 ZNF326 ZNF331 ZNF333 ZNF335 ZNF33A ZNF33B ZNF34 ZNF341 ZNF343 ZNF354A ZNF354C ZNF366 ZNF367 ZNF385B ZNF395 ZNF407 ZNF408 ZNF41 ZNF414 ZNF416 ZNF420 ZNF423 ZNF43 ZNF430 ZNF436 ZNF438 ZNF44 ZNF443 ZNF444 ZNF45 ZNF462 ZNF468 ZNF473 ZNF48 ZNF480 ZNF483 ZNF486 ZNF488 ZNF496 ZNF500 ZNF503 ZNF507 ZNF511 ZNF512 ZNF514 ZNF516 ZNF526 ZNF529 ZNF530 ZNF532 ZNF536 ZNF546 ZNF547 ZNF548 ZNF550 ZNF551 ZNF552 ZNF557 ZNF558 ZNF559 ZNF560 ZNF562 ZNF565 ZNF566 ZNF567 ZNF569 ZNF570 ZNF572 ZNF573 ZNF575 ZNF576 ZNF577 ZNF585A ZNF586 ZNF587 ZNF587B ZNF589 ZNF592 ZNF595 ZNF605 ZNF608 ZNF609 ZNF611 ZNF613 ZNF616 ZNF618 ZNF621 ZNF622 ZNF623 ZNF624 ZNF627 ZNF641 ZNF646 ZNF648 ZNF652 ZNF654 ZNF655 ZNF662 ZNF664 ZNF665 ZNF667 ZNF668 ZNF680 ZNF683 ZNF684 ZNF687 ZNF688 ZNF689 ZNF692 ZNF697 ZNF7 ZNF704 ZNF706 ZNF71 ZNF710 ZNF711 ZNF717 ZNF718 ZNF746 ZNF75A ZNF76 ZNF770 ZNF777 ZNF778 ZNF780A ZNF780B ZNF782 ZNF789 ZNF792 ZNF799 ZNF8 ZNF81 ZNF814 ZNF827 ZNF844 ZNF879 ZNF90 ZNF91 ZNF92 ZNFX1 ZSCAN10 ZSCAN2 ZSCAN20 ZSCAN22 ZSCAN23 ZSCAN25 ZSCAN5B ZSCAN9 ZXDB ZXDC
Column: pgen.1011573.s005.xlsx-Sox2_targets_TF_and_E3-TFs

Genes (317): AMBRA1 AMFR ANAPC1 ANAPC10 ANAPC13 ANAPC4 ANAPC5 ANKIB1 ARIH1 ARIH2 ARK2C ASB1 ASB2 ASB3 ASB4 ASB8 ASB9 AURKA BFAR BRAP BRWD1 BTRC CADPS2 CBLB CBLC CCNB1IP1 CDC20 CDC23 CDC26 CDC27 CDCA3 CHFR CISH CORO7 CRBN CUL1 CUL2 CUL4A CUL4B CUL5 DCAF10 DCAF11 DCAF13 DCAF17 DCAF4 DCAF5 DCUN1D3 DTX3L DTX4 DZIP3 ELOC FANCL FBH1 FBXL12 FBXL14 FBXL19 FBXL2 FBXL3 FBXL5 FBXL7 FBXO11 FBXO17 FBXO2 FBXO22 FBXO27 FBXO3 FBXO31 FBXO32 FBXO33 FBXO4 FBXO40 FBXO42 FBXO44 FBXO6 FBXO7 FBXO8 FBXW10 FBXW11 FBXW2 FBXW5 FBXW7 FBXW8 FEM1B G2E3 GAN GNB2 HACE1 HECTD1 HECTD2 HECTD3 HECW1 HERC1 HERC2 HERC4 HUWE1 IHO1 IRF2BP2 IRF2BPL KCMF1 KCTD13 KCTD21 KCTD5 KCTD6 KDM2B KLHL13 KLHL2 KLHL21 KLHL22 KLHL41 KLHL7 KLHL8 KLHL9 LNX1 LNX2 LONRF1 LONRF2 LONRF3 LRRC41 LRSAM1 MAEA MALT1 MAP3K1 MARCHF1 MARCHF10 MARCHF6 MARCHF7 MED8 MEX3A MEX3B MEX3C MEX3D MGRN1 MIB1 MIB2 MID1 MID2 MKRN1 MKRN2 MNAT1 MUL1 MYCBP2 MYLIP NACC1 NEDD4 NEDD4L NEURL1 NEURL2 NHLRC1 NOSIP NSMCE2 OBI1 OSTM1 PAFAH1B1 PCGF3 PCGF5 PDZRN4 PELI1 PELI2 PELI3 PEX2 PHIP PJA1 PJA2 POC1B PPIL2 PRKN PRPF19 PWP1 RABGEF1 RACK1 RAD18 RAPSN RASD2 RC3H1 RC3H2 RCBTB1 RFFL RFPL4B RFWD3 RHOBTB1 RHOBTB3 RLIM RMND5B RNF10 RNF103 RNF11 RNF111 RNF112 RNF113A RNF113B RNF114 RNF115 RNF122 RNF125 RNF13 RNF135 RNF138 RNF139 RNF141 RNF144A RNF144B RNF145 RNF151 RNF157 RNF167 RNF170 RNF175 RNF180 RNF182 RNF183 RNF185 RNF186 RNF20 RNF207 RNF215 RNF216 RNF220 RNF222 RNF24 RNF25 RNF31 RNF32 RNF38 RNF40 RNF43 RNF44 RNF6 RNFT1 RWDD3 SART1 SCAF11 SH3RF1 SH3RF2 SH3RF3 SHPRH SKIC8 SKP2 SMU1 SMURF1 SOCS2 SOCS3 SOCS5 SOCS6 SOCS7 SPSB1 SPSB2 SPSB4 STC1 STUB1 TLE1 TLE2 TMEM129 TRAF3IP2 TRAF4 TRAF5 TRAF7 TRAIP TRIM11 TRIM13 TRIM15 TRIM2 TRIM23 TRIM26 TRIM27 TRIM31 TRIM32 TRIM34 TRIM35 TRIM36 TRIM38 TRIM4 TRIM40 TRIM47 TRIM5 TRIM52 TRIM54 TRIM58 TRIM59 TRIM61 TRIM62 TRIM63 TRIM69 TRIM7 TRIM71 TRIM8 TRIML2 TRIP12 TRPC4AP TTC3 UBE3A UBE3C UBE3D UBE4A UBOX5 UBR1 UBR2 UBR4 UBR5 UBR7 UFL1 UHRF2 UNK VPS18 VPS41 VPS8 WDR26 WDR59 WDR76 WDR82 WSB1 WSB2 WWP2 XIAP ZFPL1 ZNRF1 ZNRF2 ZNRF3
Column: pgen.1011573.s005.xlsx-Sox2_targets_TF_and_E3-E3_ligases

Genes (49): AR ATOH1 E2F1 EGR2 EPAS1 ESR1 ETV4 FOXA1 FOXO1 HIF1A IRF8 JUN JUNB KAT7 KLF10 KLF15 KLF5 KLF7 MAFA MEIS1 MYB MYC MYCN MYOG NCOR1 NFE2L2 NFKB1 NFKB2 NFKBIA NFKBIB NFKBIE PAX6 POU5F1 PPARG RELA RUNX1 RUNX2 SATB1 SMAD2 SMAD3 SMAD4 SMAD6 SMAD7 SNAI1 SOX2 SREBF2 STAT1 STAT3 YY1
Column: pgen.1011573.s006.xlsx-substrates_TF-Gene_Symbol

Paper: PMC11813075
